Paper: PMC6520420
Source: Rummagene, which extracts columns of genes from supplementary tables. Genes are given as human symbols even where the study used another organism, and not in the table's order.

Column: 40635_2019_255_MOESM1_ESM.doc-0-Unnamed_0
Caption: the control samples. The sequences of the primers used are reported in Additional file **1**  Table S1. The sequences of primers used for mRNA analysis. (DOC 32 kb)
Genes (7): CALCRL CD68 GAPDH IL10 NPPB RAMP2 TNF
